Paper: PMC5668948
Source: Rummagene, which extracts columns of genes from supplementary tables. Genes are given as human symbols even where the study used another organism, and not in the table's order.

Column: supp_gr.218032.116_Supplemental_Table_S11.xlsx-D-Unnamed_13
Caption: Supplemental Material
Genes (15): LPP CLEC1B CSMD1 AGAP1 NOS1AP SCG5 CERS6 PPP1R13B PCDH9 GULP1 ANKS1B MYO1B DST OR5M10 SGCZ
